Paper: PMC9459019
Source: Rummagene, which extracts columns of genes from supplementary tables. Genes are given as human symbols even where the study used another organism, and not in the table's order.

Column: DataSheet_2.docx-0-Symbol_1
Caption: positively correlated with stromal and immune scores and negatively correlated with tumor purity ( **Supplementary Figure S1A**)  Click here for additional data file
Genes (33): CX3CR1, NRP1, FLT4, MX2, SDC3, PDGFB, CD4, JAG1, NFATC2, TNFRSF14, F2R, PLXND1, ESR1, IFNAR2, PLCG2, PLXNA2, KL, CCL21, SEMA3F, APLNR, VAV3, SEMA5A, PDGFRB, S100A14, EDNRA, RARG, CETP, CSF2RB, NGFR, STING1, CXCR4, LCP2, SORT1

Column: DataSheet_2.docx-1-Symbol_1
Caption: positively correlated with stromal and immune scores and negatively correlated with tumor purity ( **Supplementary Figure S1A**)  Click here for additional data file
Genes (182): ASNS, CDH1, ITGAL, PROCR, CXCR3, IL4R, NOD2, LBP, IRF7, CKLF, CCL20, GABARAPL1, CCL5, S100A11, AURKA, HSPA6, TYMP, APOM, TEK, CXCL11, LTBP1, PEBP1, ALOX15B, LCP2, TGFB1, GNLY, TRIB3, SLC7A11, SCG2, FGA, MTOR, VIM, GBP2, PRKCQ, PTGS2, DDIT4, TNFRSF4, LTB4R, PDGFRA, ACO1, CD79A, TNFRSF9, AQP9, MCHR1, PLXNA3, PPARA, PSAT1, TNFRSF25, OSMR, CD247, ESRRG, PDGFD, PRF1, TNFSF14, PCK2, CHIT1, TF, NR3C2, LCK, PTGDS, FAM3B, SLC11A1, NFKBIE, SAA2, SST, INHBB, CD28, SSTR1, IL15RA, CD3G, TNFRSF10B, RAC2, PGF, BMPR1B, MICB, CD8A, PLXNA4, CMTM3, TNFSF13B, CD72, HLA-DOB, TAP1, SORT1, PLTP, OASL, FGF7, CXCL10, EBI3, CCR5, HCST, CXCL9, SDC3, VAV3, IL12RB1, BID, CXCR4, CD14, FABP6, MUC1, MASP1, IFNAR2, ACKR3, PDCD1, CD3E, APOBEC3C, IL10RA, VAV1, AGER, SAA1, MMP9, IL20RB, GREM1, IL21R, TNFRSF1B, GDF7, CDKN2A, TMSB10, DES, CD44, SLC2A1, RRM2, ISG15, IL34, IRF9, ITK, SEM1, ZAP70, BPHL, FCER1G, CARD11, NCOR2, EPO, SYTL1, KL, STEAP3, NMB, AZGP1, ISG20, PTHLH, GZMB, NOX4, PML, THRB, NNMT, MIOX, CMTM4, NGF, AKR1C1, CAT, CX3CR1, MT1G, MYDGF, CXCL13, PTGFR, PROM2, BIRC5, IL2RB, IL2RA, SEMA6D, IDO1, LMBR1L, FABP5, CCL4, S100A8, PTH1R, IL2RG, CXCL8, SLC2A3, FCGR3A, APOBEC3G, MC1R, PLAUR, NFKBIZ, TGFBR3, CXCR6, BMP1, IKBKE, SEMA3G, CD70, TKFC, AKR1C2, CD3D

Column: Table_2.xlsx-Figure_2b-Tag
Caption: Click here for additional data file
Genes (392): RAC2, SOCS3, CTSS, APOBEC3F, STING1, IL27RA, PTAFR, GABARAPL1, HLA-F, HLA-E, TNFRSF1B, MMP9, ESR1, ASNS, MT3, IL17RD, NFATC1, IFITM1, C3, B2M, TGFB1, CAV1, CHIT1, RARA, CSF1R, IL2RB, TLR2, RARG, OASL, AEN, TNFAIP3, CD86, HSPA8, C5, DUSP1, TLR3, CX3CR1, GDF11, ENG, PLXND1, PRLR, CSF3R, ALOX5, ZFP36, HLA-DPA1, CXCL5, ADM, S100A14, PTHLH, IL10RA, BST2, SLC3A2, HLA-DQA1, F2R, PLXNA2, ACVRL1, CA9, HSPA2, PLXNA1, GOT1, SDC1, PIK3R5, GDF6, IL20RB, APOD, TNFRSF10B, ANGPTL4, CIITA, NDRG1, FLT4, SCD, LMBR1L, LEAP2, CD3D, ANGPTL3, STEAP3, CXCL9, CD1D, ADA2, PLAU, CHP1, HSP90AA1, GZMB, VAV1, HLA-DRB5, INHBB, RBP7, PDGFA, IFNAR2, FABP4, FH, UBC, SCP2, ACKR3, PTGER3, JAG2, APOBEC3G, SLC2A1, PROM2, EDNRB, PSMB8, NCF2, LIF, RELB, FTL, BPHL, VIM, ERAP2, IL17RA, KNG1, HCK, IL34, HMOX1, LTF, PRKCA, MIOX, SLIT2, PTPN6, CCN2, MASP1, PIK3R3, PLAUR, ZAP70, EGFR, FABP7, OSMR, PGF, AZGP1, PDGFD, MCHR1, VAV3, KDR, PML, IL10RB, HCST, IFNGR2, TRIB3, TRIM22, INPP5D, BMP6, SEMA5A, CMTM4, TAFAZZIN, CSF2RB, TP53, SLC2A12, IL4R, LGMN, CSF1, PTH1R, VEGFA, LBP, ACSL4, HLA-DQA2, CXCL2, PTGER4, HRG, S100A2, FCER1G, BMPR1B, FCGR2B, TPM2, ICAM1, GBP2, SEMA3G, CYBB, HILPDA, APOH, REG1A, LRP1, MET, EGF, PDGFRA, IL3RA, EPO, SEMA6B, SPP1, TMSB10, ESRRG, PSMD6, NR3C2, CCL21, HLA-DPB1, NFKBIE, CD40, OGFR, CXCR4, FGF9, ABCC1, SEMA3B, IDO1, ITGB2, SH3BP2, FPR1, STC2, LTB4R, CD74, BTK, LYN, SHC1, SLC38A1, SLC2A3, TYROBP, ESM1, CD8A, PTGDS, HLA-DOA, FADS2, HLA-DRA, ZYX, LYZ, LCP2, IL33R, PRF1, ESRRB, CSK, NR4A3, HLA-DRB1, CMTM3, PLXNB1, MYDGF, NR1D1, SEMA4C, CXCL12, ACO1, NFATC4, NOD1, KL, PLIN2, ARG2, TKFC, HSPA6, TAP1, GPT2, PDGFRB, NGF, HLA-A, GMFG, S100A10, APOM, NNMT, CALCRL, EDNRA, NRP2, NCK2, ISCU, TYMP, CD247, SLC1A4, HLA-B, FGR, BMP1, TAPBP, ATP5MC3, SNX4, TSC22D3, S100A1, NRP1, TAP2, SEMA6D, RBP5, JAG1, MSR1, APLNR, CD8B, FGF1, FGF11, C5AR1, MX2, ENPP2, IDH1, SLC11A1, NOX4, TLR7, C3AR1, DDIT4, BCL3, LCK, CD3E, PLXNA3, NGFR, SHC2, IRF1, ITGAL, AGPAT3, FGF7, GPER1, IRF7, SORT1, CR2, FABP6, SDC3, FLT1, SST, ACKR1, PPARA, ANGPTL1, ISG20, VDR, STC1, TGFB3, SEMA3F, IL16, CCR6, HNF4A, SEMA5B, PROC, HLA-C, HLA-G, CCL20, CD48, IL32, EDN1, DLL4, IFI30, SESN2, THRB, EDN2, NMB, GNLY, FABP5, CD70, HLA-DMA, ALB, HLA-DQB1, MT1G, SEMA6A, INHBA, SAA1, NFATC2, PSAT1, CD44, RBP4, PROCR, EPAS1, MAP3K14, IL15RA, CSF2RA, ISG15, LURAP1L, PCK2, VEGFC, CXCL10, VCAM1, ANGPTL2, MDK, AHNAK, SCG2, HSPB1, TGFA, SLPI, PDGFB, CCL28, TIE1, RRM2, CXCL16, PTPRC, TEK, ACSF2, CCR5, SEMA3D, CHUK, CAT, CETP, APLN, OAS1, FAM3B, AGER, PDK1, TNFRSF14, FCGR3A, CD4, HLA-DMB, CX3CL1, IL2RG, IL17RB, GCH1, CDKN1A, SEMA4B, TGFBR3, AQP9, PLCG2, SOD1, SLC7A5, S100A11, PEBP1, APOBEC3C, CD14, S1PR1, FGA, DEFB1, CARD11

Column: Table_2.xlsx-Figure_2d-Tag
Caption: Click here for additional data file
Genes (379): HCK, PDGFA, TLR3, TNFSF13B, AQP9, MAP3K14, ARG2, ANGPTL2, CD8A, ESRRG, MC1R, HLA-F, LYZ, HLA-DPA1, C5AR1, BNIP3, MSR1, LCN2, FGF7, CHIT1, SEMA5B, IL18, CXCR3, NOX4, B2M, VAV1, NCF2, APLN, CSF1R, TG, SST, FCGR2B, IL20RB, OXTR, CCR5, AGER, IKBKE, CD48, IFNAR2, SEMA6B, HLA-G, SCD, PTGER4, TNFSF15, VAV3, GPT2, HMOX1, SLC2A3, SHC2, LCP2, PLXNA3, HLA-DMB, TKFC, NFKBIZ, CXCL10, IL4R, PTPRC, HILPDA, NRP2, SCG2, GDF7, SLC7A11, CD28, NR0B2, CXCL13, C3, CD44, PLXNC1, MTOR, IL33R, NOD2, NR2F1, FGF9, AKR1C2, PRKCQ, IL12RB1, MUC1, CXCL11, MDK, TEK, GCGR, CAV1, CCN2, CCL20, DEFB1, HCST, SEMA3G, OSGIN1, STC2, TGFBR3, HLA-DOA, ENPP2, IGF2, VDR, GNLY, GABARAPL1, TGFA, IRF9, CIITA, HSPB1, MIF, HLA-DQA2, IL16, FABP6, GCH1, CA9, NFKBIE, OSMR, ALB, MT1G, ISG15, PTHLH, C3AR1, SLC2A1, PSAT1, AKR1C1, IL2RA, SYTL1, FGR, CXCR6, PTGER3, GZMB, HRG, S100A2, BDNF, FCER1G, TNFRSF14, APOD, PLCG2, HLA-DQB1, LTBP1, CTSS, CKLF, CSF3R, TLR7, PDK1, DDIT4, PROM2, CD3E, CAT, BID, PTAFR, IL34, CARD11, AVPR2, TMSB10, TYROBP, PLAU, KL, RRM2, PTGDS, PDGFD, CCL4, AURKA, FPR1, TRIB3, CCL28, CCRL2, TGFB1, HLA-DRB1, TLR2, PLXND1, KLRD1, MASP1, BPHL, LMBR1L, STEAP3, SCTR, IL2RG, PTGFR, TAP1, CMTM4, FABP5, TNFSF8, C5, CXCL16, CHGB, TNFRSF10C, ATF3, PRF1, IL7R, KNG1, ITGAL, IDO1, RAC2, PGR, APOBEC3C, CXCR4, CD1D, CMTM7, CXCL9, PRLR, BTK, PML, AEN, PIK3R5, PROCR, APOBEC3F, EPO, REG1A, SAA2, SSTR1, ICAM1, GREM1, BMP1, KLKB1, IL17RE, BTC, OGN, HLA-DPB1, BIRC5, TAPBP, PTH1R, FLT1, CCL5, LBP, HLA-DRB5, ACSL4, CX3CR1, ACSF2, ZC3HAV1L, IL18R1, MET, ISG20, CCL4L2, TNFSF14, CXCL1, ANGPTL3, SDC3, CXCL2, JAG2, S100A11, S100A9, FGF1, ITK, BMPR1B, PLAAT4, TNFSF9, HLA-B, MICB, ACKR3, ASNS, NR3C2, TNFRSF1B, SAA1, EDN1, PEBP1, PTGS2, FGFR2, CD74, CD8B, OAS1, PSMB8, PGF, S100A1, CRIPTO, FGA, CBLC, CXCL5, AZGP1, CD40, ITGB2, FAS, VCAM1, BMP6, TAFAZZIN, CD22, DLL4, ANGPTL1, APOBEC3G, CSF2RA, FABP7, ZAP70, CD14, FCGR3A, VIM, PLTP, HLA-DMA, NGF, GBP2, OASL, CCL18, TF, IL15RA, INHBB, NRG3, ANGPTL4, MYDGF, NNMT, TRIM22, CD72, GDF6, HLA-C, SLC1A4, CYBB, EGFR, SEMA6D, LTB4R, CXCL12, TLR8, ADM, PDCD1, VEGFA, TNFRSF9, CDH1, SORT1, MIOX, NR4A3, TNFRSF25, CMTM3, ESRRB, CD4, BLNK, EBI3, TNFRSF10B, HLA-DRA, NR4A1, HSPA2, BMP7, IL2RB, PLIN2, ACO1, CD79A, HLA-DQA1, IL12RB2, CDKN2A, SEMA4A, S100A8, PCK2, PDGFRA, HLA-A, GMFG, IL32, CCL3, HLA-DOB, PTPN6, TNFRSF12A, FAM3B, PPARA, MCHR1, NMB, CXCL6, PLXNA4, IL10RA, CXCL8, INPP5D, TNFRSF4, PLAUR, TYMP, ESM1, CD86, BMP8B, DES, LCK, NR4A2, APOM, CD3D, MT3, ALOX15B, CYSLTR2, KCNH2, SEMA6A, CD70, HSPA6, ALOX5, MMP9, EGF, THRB, IL22RA1, IL21R, HBEGF, NGFR, SEM1, SH3BP2, CD3G, MARCO, IRF7, CD247, SLC11A1
